Paper: PMC4369724
Source: Rummagene, which extracts columns of genes from supplementary tables. Genes are given as human symbols even where the study used another organism, and not in the table's order.

Column: srep09378.nxml--Unnamed_2
Caption: lysosomal biogenesis and/or function, which expression was altered by tested flavonoids (partly included in **Table 4**)  Expression patterns of GAG metabolism- and lysosome-associated genes in flavonoids (100 µM genistein, 100 µM kaempferol, and mixture of them of 30 µM each, for 24 h) treated HDFa and MPS II fibroblasts analyzed with microarray and real-time qRT-PCR custom panel. Values represent fold change and denote differences for samples treated with tested compound or their mixture, against untreated samples, with respect to TRFC reference of constant expression level. Bolded texts are names of enzymes and genes belonging to GAG metabolism pathwaysGeneCHPFCHSY3EXT1HS3ST3A1ST3GAL2ST3GAL3XYLT1ABCA9ACP2ACP5AGAAP3S2ARSAARSGASAH1CLN3CLN5CTNSCTSACTSDCTSFCTSKCTSODNASE2GAAGALNSGNSHEXAHYAL3IDUALAMP2LGMNLIPAMAN2B1MANBAMCOLN1NAGLUNEU1NPC1PSAPSCARB2SMPD1SUMF1
Genes (43): ARSG, GAA, GNS, SUMF1, ACP5, CTSD, MAN2B1, CTSF, HS3ST3A1, NAGLU, ST3GAL2, ARSA, NPC1, CTNS, IDUA, ABCA9, NEU1, LAMP2, MCOLN1, SCARB2, CTSA, SMPD1, LGMN, HEXA, CTSK, DNASE2, MANBA, LIPA, CLN5, CHSY3, ST3GAL3, EXT1, PSAP, ACP2, AP3S2, ASAH1, CLN3, CTSO, AGA, CHPF, GALNS, XYLT1, HYAL3
